Paper: PMC8252845 (part 42 of 57)
Gene lists read by software from the paper's tables and supplementary files (Rummagene). Names were converted to human gene symbols, whatever the organism studied; row order is not kept.

Column: mmc5.xlsx-TotalGO-Unnamed_423
Caption: Multimedia component 5
Genes (160): APOA5, ATG5, CHEK1, CRIP2, SATB2, RAB11FIP1, CREB1, ESR1, HMGB1, ACVR1B, NR1I2, L1CAM, MAPK7, ITGA5, MAOA, MRE11, CHUK, KDM2B, ULK1, ILK, WEE1, YBX1, NFIA, MALT1, STX16, MAP4K4, SUFU, DAXX, BTK, SNAI2, XRCC5, TSEN15, HERC4, ADAR, COL5A1, AKT1, TLR4, BCL2, ARHGEF2, PAK2, CTNND1, SMARCA4, GLI3, RHOA, INPP5D, PTPN2, ARNT, RBBP4, MUC1, NR1H3, PRDX3, TCF12, PDGFB, AR, BTG2, GRM4, MMP9, PER1, PPM1D, JUN, LRIF1, PTPRF, MAP3K9, TNFSF13, TRAPPC2, ZFPM2, BACE1, CASR, HMGA2, ID1, PGR, SIRT6, STOML2, G3BP2, ABCA1, MAGEA2, FOXP3, COPS5, ESRRA, EFEMP2, IL12A, CD44, UPF2, SIX2, NKX3-1, RAD21, ELF5, MEF2A, HNF4G, GNA13, NCAM1, PRKAA1, SREBF1, PRDM1, ANK3, PIM1, CACNB3, NFIB, POR, BMPR1A, SOD2, FGFR2, MECP2, CASP3, WT1, TF, ABCC2, ATG7, MTOR, IMPA1, PIM3, PROX1, PAX6, ISCU, HIF1A, PBX3, NTRK3, DLL1, IFT38, CXCL8, SH2B1, BRMS1, ETS1, FOSL1, TET1, CLU, SHC1, NR4A2, BMPR2, INSIG1, EDN1, FOXO3, INPP5F, HELLS, NFYC, HDAC2, CDX2, AGTR1, AIP, PLK1, FASLG, TFEB, ROBO1, NPNT, RAC1, NCOR2, PKN2, TIAM1, CDC40, TRAF7, PROS1, PRKCD, SNCA, ATAD2, RET, PRKACB, KLF4, YES1, BMAL1, AKT2

Column: mmc5.xlsx-TotalGO-Unnamed_424
Caption: Multimedia component 5
Genes (152): AR, ATR, TFAM, CHUK, ALDH5A1, TSPAN14, ARHGAP12, GPC3, INSIG1, SHC1, EGLN1, FMR1, HDAC1, RAD23B, HIF1A, RELA, DIRAS3, HAS2, TNFRSF11A, CRTC1, LIMK1, PDCD10, MAGI2, GIT1, FOXJ3, NCOA1, TIA1, FXN, TFRC, TNF, EN2, COL5A2, ATAD2, ATG4A, FAS, YWHAZ, MYLK, IRAK1, RBBP4, RASSF2, PDGFA, XIAP, BRAP, PBX1, TYMS, THRB, TNFSF11, HNRNPK, ATG7, E2F6, FBN1, MCL1, BRMS1, E2F5, FBXO31, METTL3, PRMT5, JUN, BASP1, IGF2, DOCK4, ZNF254, CDK1, CASP8AP2, SNAI2, FASN, SOD2, ZEB2, ESR2, ZFPM2, ZNF28, ZIC3, PAK4, RHOBTB1, ACVR1B, RUNX3, GPS1, AKT1, ISCU, EPHA5, PRKG1, PTEN, POR, DAPK3, NFATC2IP, RUNX2, TGFBR2, NR3C2, NTRK3, RAB1B, FGFR1, EIF3A, POU2F1, HPSE, ABL1, MSC, WNT1, GCFC2, NODAL, CDKN1C, HSPG2, GPD1, SMAD5, NR1H4, BECN1, OSBPL6, IRF9, MYCN, MTOR, HK2, FOXP1, KDM3A, ELF4, FCGR2B, EIF4A2, IL6R, RTN4, FOXC1, CTHRC1, HDAC8, UCP2, BCL10, RBL1, ELF5, PER1, PDCD4, STAT1, SMAD1, RPL11, MRPL18, STAT6, ARIH2, TCF12, CASR, OSTF1, SMURF1, FOXP3, LEFTY2, PDE4B, JUNB, PRDM1, IKBKB, PDGFC, SUFU, CTNNBIP1, FKBP1B, RAB12, NPAS3, SLIT3, CASP3, NPNT, HDAC9

Column: mmc5.xlsx-TotalGO-Unnamed_425
Caption: Multimedia component 5
Genes (150): BMF, XIAP, CD44, ITGB1, FBN2, MBNL3, PCK1, RAB13, NR1H4, ZIC3, SLC6A6, BCL6, WT1, RARB, CCDC88A, TBC1D14, CRTC1, MYD88, ROBO1, RELA, ALDH5A1, RAC1, DAPK3, ELF4, CDK8, ZFYVE9, FOXO1, TBC1D9, RUNX2, CYP7B1, SETD2, PROP1, GRB10, ZNF217, BRD7, PDIA3, ERN1, TNF, MATR3, CLU, FGFR1, HDAC1, ABCA1, SRC, CIT, ESR2, MECP2, BID, TGFB2, BBC3, SMAD5, UBE2C, PDGFA, RBAK, CDX2, TNFSF12, BDNF, CD226, MAP2K3, BCL10, SPRED1, SMAD1, KLF11, ARHGEF2, BMPR2, NRP2, GSK3B, ELAVL1, LIN28A, TOMM20, PLAG1, PAK4, TNKS2, PIK3CD, MAP3K5, E2F5, TGFBR1, NR3C2, FMR1, TRAF3, ETS2, MAPK7, PICALM, IRF9, MMP9, CRKL, RERE, YOD1, TCEAL1, HRAS, PPARA, MEF2C, CCR6, DUSP10, HNRNPK, ARNT, CASP3, KLF12, TRAPPC2, APAF1, ATAD2, ANG, PMEPA1, SNAI2, MARCKS, TCF21, FGF8, IGF2, MALT1, BACH1, HNF4A, IRS1, HOXD8, NFYC, HSPG2, TRAF6, DEFB1, NFAT5, PDLIM7, FZD5, GREM1, SOCS4, RFX6, TGIF2, SLIT3, ESR1, ZEB1, CYP2C8, BTRC, AMFR, DEFB4A, CHD4, CEMIP, NCOA3, SET, PIK3C2B, MTHFR, PTPRO, CCL20, ATG5, BIRC5, IRAK1, NFIB, ADRB1, ABL2, RASGRP1, NPNT, SCAI, PPP1R10, SATB1

Column: mmc5.xlsx-TotalGO-Unnamed_426
Caption: Multimedia component 5
Genes (150): FZD6, PIK3R1, POLD1, ABL1, HMGA1, VEGFA, DOCK4, POU4F2, SLIT3, BMAL1, FASLG, DOCK1, CDC14A, PTCH1, GRB2, NOS3, PTP4A3, CYP2J2, ZIC3, SCAI, PRKCD, SFPQ, STOML2, ING5, CYP7A1, TOPORS, CYP8B1, MAPK8, LCOR, PTPN11, RORC, SLC31A1, INTS6, ANK2, CENPF, LGALS9, IFNB1, KIF26B, RASSF5, UBE2A, EIF3A, BASP1, REPIN1, PRKCB, APAF1, SDC4, EIF4G1, SMARCA4, ZFYVE9, CYP2C19, IRF9, MTOR, CD276, CLU, DEK, NR1H4, SMURF1, RAB18, ATG4A, NFKBIB, SPDEF, DRD1, MACC1, SET, ZEB1, SPRY2, FGF11, BCL6, ABCA1, PPARG, FGFR1, ATF4, KLF4, FKBP1B, ZNF28, CARM1, COL5A2, RPTOR, ACSL1, NTF3, DDR1, LZTS1, IGF2, BCL11A, PROP1, STK11, BTRC, KSR1, LEFTY2, ATF6, JUN, PIK3CG, FMOD, YES1, DDIT4, ESR1, CASP3, CCL5, MTTP, UBE2N, EPHA2, MAP3K12, SLC26A3, CDH5, ARIH2, CCDC88A, CTBP1, HIF1AN, DR1, FBN2, IGFBP3, RBAK, HDAC8, TRIM32, ELF4, MAP3K7, SH3PXD2A, TFEB, IFIT2, RUNX1, FLOT1, HIF1A, SOX5, SP7, ZNF217, CREB1, TLE4, CCN1, REST, IL6, TAX1BP1, BNIP3, COPS8, NKIRAS2, BMPR1B, DNM1L, TYMS, BRD7, TNF, HIF3A, TSPYL2, PRKACB, CNR1, CCR6, HMGB1, CDC7, MAPK7, RAB14, DAPK3, MCM3

Column: mmc5.xlsx-TotalGO-Unnamed_427
Caption: Multimedia component 5
Genes (150): TFF1, DEDD, SEMA4D, E2F5, DKK1, RAC1, UHRF1, PURA, TXNIP, DEFB4B, ZBTB4, NFIA, TWF1, NEFL, NTN4, GADD45A, SOX6, PDCD10, CHEK1, MAP3K7, RFX6, PPP2R2A, FADD, DMTF1, GPC3, TRIM32, GREM1, PTPN14, E2F6, IER2, SYCP1, DDIT4, DR1, SFPQ, CYP2J2, IL18, SMAD1, XRCC2, PCK1, LCORL, NCOR2, MEF2A, MAPK9, POLE3, HIPK1, SGPP2, PLAU, TGFBR2, MECP2, GNAI2, CDX2, E2F1, PTPN2, HMGCR, HMGA1, RASSF1, DNM1L, TRAF7, FLOT2, NTRK3, CHUK, S100A8, CAV1, PTEN, TP73, CXCL12, PIK3R1, PRKCZ, TDG, MAPK8, TNF, DAPK1, RARB, GRM4, RPL11, TMEM92, EZH2, MAP3K12, HDAC9, RAB11FIP2, SP7, CASP3, TNKS2, FXN, UBR5, NLK, RHOA, BMAL1, ARHGEF2, RBAK, IL17A, MEN1, UBE2A, KDM4A, CDC25A, ANXA2, MAF, TET1, RET, CDH5, BMI1, RAD52, CKB, FASTK, PADI2, IRF7, PROP1, SUZ12, VSNL1, UBE2C, SDC4, ADCY9, S1PR1, TJP1, UBQLN1, MTOR, TF, CCN2, DUSP10, HOXD8, ATG4D, SMC1A, ADAMTS9, GDNF, BCL11A, CYP2C8, TCF12, NR1H4, PIM3, TACC3, TLR7, MAP3K1, DMD, RUNX2, CCL20, ZFYVE9, HDAC8, PPARG, AR, ABL2, BRMS1, APAF1, FGFR1, ISCU, IRF5, DEK, PAX6, BBC3, FZD5, TGFBR1

Column: mmc5.xlsx-TotalGO-Unnamed_428
Caption: Multimedia component 5
Genes (149): MCC, STAT1, MAP3K9, HMGCR, PROP1, BMP7, KDM2B, IMPA1, FBXO11, SYNCRIP, PTCH1, RARB, MECP2, SNAI2, ABL2, UBE2C, PLAUR, PIAS3, PTEN, ARPC5, SYK, VEGFA, SLC33A1, TTK, PRKAA1, STK4, CYP2C19, TNFRSF12A, IGFBP3, MYCBP, NR1H4, PEA15, ZFP36, CYP7B1, DHFR, SMURF1, BCAR1, NOD2, AGPAT2, ADCY6, BMP2, NCOA3, FBXW7, PLAU, CD44, FOXG1, CARD10, DNM1L, PPP1R10, PROX1, KMT5A, RAD51, SGPL1, ROCK1, RBL1, HNF4A, FOXE1, FURIN, BAMBI, SMARCA4, ERBIN, TNFRSF11A, GDNF, DEK, SOX2, CEBPB, ANXA2, IL17A, IRF7, CEMIP, HDGF, NUMB, PCBP2, XIAP, TLR4, PRDX3, CHUK, TAF10, PBX2, MYBL1, LZTS1, GLUL, SFPQ, TET1, S100A9, PGR, TRAPPC2, SMAD3, FUT8, GPM6B, RHOA, ATG7, FAS, IRF5, ILF3, SOCS4, ARNT, KIT, STOML2, ARID1A, PPARG, TFEB, DMD, PIK3CD, TYMS, SOX7, SOD2, HOMEZ, SAPCD2, SKI, MAP3K12, ESR1, PRPS1, PURA, ATF3, PPM1A, FGFR2, CREG1, CD276, DCUN1D2, SATB2, COPS6, SERPINB9, PBRM1, ZNF217, BRCA1, MET, LIN28A, PRP4K, WWP1, BMPR2, SNX6, PKNOX1, HNRNPD, ILK, CAMK2G, SHC1, ATG4D, HIPK1, IKBKB, JUN, ZFPM2, CRIM1, TGFB2, SATB1, MYC, SOX5, MAP3K5, PTK2

Column: mmc5.xlsx-TotalGO-Unnamed_429
Caption: Multimedia component 5
Genes (148): BECN1, SATB1, ING4, FGFR2, IGF2, SIRT6, NTRK3, PPIB, BRMS1, TP53INP1, MAP3K9, BBC3, PDLIM7, NR1H4, NR1H3, TRIM8, SAPCD2, ACTB, TRPS1, MAGI2, VEGFC, TTK, DTL, DAB2, MYD88, MYLIP, REST, ADCY6, PAK4, KLK10, ICOSLG, TACSTD2, FLI1, PTK2B, RBL1, COL4A1, AGO1, HSPA1B, RAB24, SPRY2, HOXD8, ZEB2, TGIF1, CDK19, NEO1, HMGA1, MET, IRF7, NFKBIB, JPH2, CREG1, NFATC2IP, PTPN14, MDM4, PRKCD, TGIF2, KLF4, TRIM71, IL17RB, ESRRA, FEN1, RELA, PDGFA, NCSTN, DNMT1, AMOT, GNAI3, FBN1, CUL5, FGFR1, ZEB1, CDC42, PIK3R1, CXCL2, RAD50, ETV1, MAP3K5, KDM3A, S100B, DNM1L, NFYC, INPP5J, INPP5D, FBXO31, PRKAA1, AKT1, MMP14, CREB5, CDKN2A, VLDLR, PKN2, HSF2, SYK, CDK1, HMGCR, STOML2, CAV1, SMARCA4, JUN, IRF5, MYC, RORC, NFATC3, NCOA3, MTHFR, STK4, PIK3CG, TAB3, NCOA1, UBE2I, HDAC2, TFEB, METTL3, FOXO4, PRKG1, BCL2L11, MED13, E2F6, YBX1, TCF7L1, NKX3-1, HDAC9, MALT1, TNF, ADAM9, HRAS, ZFP42, SEC24D, GLI3, UBE2A, PPP2R1B, IL10, TAGLN2, HIF3A, ZNF652, CTNNB1, TNIP2, SATB2, FOXE1, SPRY1, SMAD3, SUFU, KIT, PTCH1, SNX6, EZH2, SNCG, CDKN1A

Column: mmc5.xlsx-TotalGO-Unnamed_430
Caption: Multimedia component 5
Genes (153): PCBP1, ATG9A, FOXJ3, GPD1L, ELAVL1, CTNNBIP1, COL3A1, PCGF2, ESRRA, CCNF, PKN2, FKBP1B, ZEB2, SRR, HOMEZ, GSK3B, HMGA1, COMMD1, WEE1, SLC31A1, AKT1, BAX, CYP2U1, BMI1, SHC1, ADCY6, AGPAT2, ABL2, GNAI3, IGF2BP2, CCND3, HSPB2, TSPAN1, REST, PRKDC, SECISBP2, ABL1, UBE2N, BCL6, TRAF3, KIT, MAF, DAXX, MTOR, ARID1A, MECP2, SIAH1, RNF183, CPEB1, KDM5B, TGFBR2, BGLAP, PCNA, UBE2A, RTN4, HDAC2, MCM8, PBX1, MAP3K9, DHFR, MYCBP, CYLD, AR, TRPS1, ZNF28, HRAS, ARHGEF2, BMPR1A, ESR1, NAIP, SOCS6, CDKN1C, CCN1, DUSP2, BCL10, SH2B1, BASP1, RECK, RAB14, ANK3, SPDEF, SREBF1, IRS2, BECN1, PICALM, ATG4A, TRIM68, CHD9, XPA, MAPK7, BRCA1, CREB5, S100A8, SPRED1, YWHAZ, CD24, RASSF1, BMF, NR4A2, MDM4, TCF4, SNAI3, PRKD1, L1CAM, LOXL2, BMPR1B, GDNF, UBA7, LHCGR, MAGI2, COPS5, PLAG1, NR2E1, NFYC, RUNX2, PLK1, IL17RB, CAMK2D, IKBKB, SH3PXD2A, STAT5A, ZFP36, ZNF513, BMP7, SUFU, SETD2, TAP1, CRKL, NCOA1, TGM2, HLA-G, TMED7, MAFB, VLDLR, MAP3K12, CCR6, SYK, VEGFC, SATB2, ITGB3, PURA, DNMT1, TBC1D9, DICER1, ITCH, DRD1, PTPN1, ZFP42, G3BP2, PTPN2, SPP1, ATF3, GNAI2

Column: mmc5.xlsx-TotalGO-Unnamed_431
Caption: Multimedia component 5
Genes (156): RAC1, STAT5B, TGIF2, ITGB1, SPRY2, COL4A1, STAT6, LIN28B, CRKL, CLOCK, HRAS, DMAC2L, HIF1AN, TNFSF11, DNMT3B, BMP1, ABL1, MMP9, MBNL3, IGFBP3, CXCR2, CARM1, STK11, HELLS, EGLN1, NCOA1, GLI3, HDAC2, PIEZO1, ENG, CDC7, ILF3, BMAL1, G3BP2, NR0B1, PIK3C2B, BCL10, MAGEA3, NEFL, FZD5, RASSF5, BCL2, KLK10, PTK2B, PBX3, TNIP2, TRIM32, SLC16A1, IRAK1, COPS5, MT-CO2, BMPR1B, HTR1B, LDLR, TFRC, PAX6, DNM1L, NFYC, TSPYL2, MTDH, ANK2, DUSP2, PIK3R1, EXOSC2, GJA1, TP73, NPAS3, SMURF1, TGM2, IGF2BP2, ITCH, PDGFA, NR5A2, E2F5, NR3C2, NFAT5, KREMEN2, ABCA1, NET1, NCOA3, HOXB3, CHUK, MSC, HTR3E, STK40, TNFAIP3, ELF5, SMAD3, IKBKB, GATA3, LATS2, RPL11, HSPA8, MED13, CDK1, ITGA11, TNKS2, SPHK1, GCFC2, MEF2A, ADAR, PRKD1, SLC2A1, ITGB3, TNFSF13B, MAP3K5, ZNF217, DRD1, PBX1, INSIG1, GDF5, POMC, REL, REPIN1, CAMK2D, HNRNPD, GREM1, CISH, MTA1, ZNF248, MAP2K1, RXRA, CHD9, TRADD, PIK3CD, CHD4, MICA, ILF2, CTNND1, POLE3, PHF14, INPP5J, TIA1, PIK3CB, ZNRD2, S100A9, CALCR, IL6, SUZ12, ADAM9, AKT1, SMARCA4, RHOA, KCMF1, CREB5, FGFR3, MYCN, PTPN2, TET3, ZNF513, PTPN1, SATB2, MUC1, TCEAL1, MCL1, FANCA

Column: mmc5.xlsx-TotalGO-Unnamed_432
Caption: Multimedia component 5
Genes (147): REST, PPP2R2A, ETS2, ANK2, SKI, TTF1, AURKB, PDIA3, PTPRO, BIRC5, INPP5J, COPS5, RBBP4, ABL1, FOXE1, ADAMTS9, CASP7, PDGFA, TRIM32, HPSE, RASSF2, RECK, TFRC, DIO1, CYC1, KDM4A, FGFRL1, LAMP1, FGF8, RBBP8, DLL1, PROS1, ZEB2, CTNNB1, TF, ARIH2, ROBO1, GNA13, ESR1, PTBP3, ACSL4, CDKN2A, CASP3, MBNL3, ID1, ENG, TBC1D14, LIN28A, PAX6, KLF6, GDNF, PTEN, PSME3, CAMK2G, PIK3CG, FHIT, WNT4, GLI3, LCOR, CREB1, MTA1, TAB2, IRS2, PTHLH, SET, SH2B1, ILF3, MAP3K9, CLOCK, ERCC2, PRKCH, WNK1, CCL5, SFPQ, TERT, FASN, SRGAP1, DMD, TNF, AGPAT2, CKB, NFAT5, SOX5, ITGB3, HRAS, ARF4, PPARA, SERPINB5, BUB1, DUSP10, BMP6, COPS8, VEGFA, SNCA, KRCC1, FGFR2, CASP8, SOCS2, SDHD, DAB2, FGFR1, ARNT, KLF12, RCAN1, SOX6, DKK3, PIK3CB, QKI, EXOSC2, ZNF28, GPC3, IRAK1, FRZB, NAIP, NLK, MASTL, BID, PCK1, PCNA, UBE2C, BRAP, NR2E1, CPEB3, BTRC, HNF4A, KDM5B, PHF14, SOCS6, MRE11, LGALS9, MAP2K3, SMURF1, CKAP5, SPDEF, COL10A1, BMF, BRMS1, LATS2, PIM1, FMR1, ERN1, TXNIP, IL6R, COL5A1, TRAF6, TCF4, BMPR2

Column: mmc5.xlsx-TotalGO-Unnamed_433
Caption: Multimedia component 5
Genes (153): JAK2, DAPK1, LCOR, IFIT2, FGB, IRF5, PGR, HDAC8, BAMBI, MAP3K14, INHBB, SATB2, MEF2A, MSC, FLOT1, RNF2, CENPF, HNRNPU, FOXO3, YBX1, PDE7A, NR4A2, RAB1A, DR1, PRKCD, RPS6KA4, MAP3K7, EXOSC2, FOXP3, GNAI2, FOXJ3, SMAD4, CHEK1, POLE3, NCOA3, ZNF652, RUNX3, COL5A1, IRS1, YAP1, TNFAIP3, NABP1, NR5A2, BRCA1, SATB1, SOX6, CTNND1, NDRG2, MAPK8, MTA1, IER2, VAV3, AR, ELMO2, LPL, CAPN6, ING5, GRB10, NFYC, IARS1, FZD6, RUNX1, NFKBIB, TBC1D9, ILF3, CACNB2, ECM1, RET, ID1, PRKD1, HMGB1, KDM4A, PTGS2, POU4F2, BCL2L1, CYP7A1, RERE, PRPS1, PRMT5, HDAC6, ITGA5, TP73, RELA, PRKDC, RBBP4, MAPK9, SIVA1, LEFTY2, GDNF, ETV1, JUN, TRAF7, CYBB, SNX6, ZEB2, UCP2, TICAM2, CASR, SERPINB5, KLF4, TCF7, MAP2K7, TRIM32, ELF4, HIF3A, SCO2, STOML2, TRIM71, MT-CO2, NR3C2, GATA3, DCUN1D2, FGFR2, ARNT, TAF10, PTEN, FGFR3, NFIA, OLR1, SFPQ, ETS2, PKIA, LRRFIP1, RAB13, TNFRSF11A, PAK2, CCN1, WNT4, IKBKE, SDC4, TXNIP, E2F5, FOXO4, ANO1, PDGFC, ILK, FOXO1, DICER1, KMT5A, XRCC2, ZBTB11, UBE2C, CSF1, HRAS, GPC3, HDAC1, RAB5B, CASP8AP2, H2AX, HDAC2, ALPK2, TOPORS, NET1

Column: mmc5.xlsx-TotalGO-Unnamed_434
Caption: Multimedia component 5
Genes (149): DPYSL2, E2F1, ZNF28, ITGA6, HNF4G, DUSP10, RET, PROP1, SERPINH1, RNF2, DTL, DAXX, TRIM32, TRIM71, NTRK3, CDC14A, ARID2, ACSL1, IER2, DKK3, IFI27, ZNRD2, CXCL12, TNFRSF11A, FBN1, IARS1, RASSF2, SOX5, AR, FCGR2B, ADAM9, PRMT5, SET, AKT1, PRDM1, SMC1A, HNRNPA1, PIM1, KDM4A, PAM, TLE4, BCL11A, TGIF1, WNT1, FYRD1, BACH1, YBX1, SPHK1, FOXO3, SNAI2, CDKN1C, VAMP2, SPRY1, PCBP2, KSR1, NCOA3, BMAL1, ESR1, IGF2BP1, ANO1, FGF8, TGFA, RUNX2, MYB, MYLK, FLOT1, XIAP, SYNCRIP, NF1, IL13, BMPR1A, CDKN2A, UHRF1, BCL2, NFIA, BNIP3, APOA5, ONECUT2, PTEN, RECK, BSG, PAK4, E2F2, LOXL2, ARFIP1, IKBKB, SFRP4, BMP2, PAX3, GREM1, HNRNPD, SKI, SCAI, SOCS1, FOXP3, SRC, TOPORS, SEMA4D, MALT1, SIAH1, FOXO4, CCL20, MAOA, CHUK, FBN2, FADD, TCF12, HMGA1, CREB1, ELMO2, CDKN1A, CROT, CEMIP, FZD3, SPP1, RPIA, BTRC, GDNF, ATG7, SDC4, ILF2, ETV1, DICER1, HSPG2, SAPCD2, INSIG1, HSPA1B, AXIN2, BRCA2, STOML2, RUNX3, TMEM92, TJP1, SGPL1, ARHGEF2, FOSL1, TNK2, ACTB, UBQLN1, EIF4A2, MET, TTF1, PAX6, RNASEL, CD276, IKBKE, SHC1, PPIB, SREBF1

Column: mmc5.xlsx-TotalGO-Unnamed_435
Caption: Multimedia component 5
Genes (147): PER1, TGFB2, EGLN1, HTR1B, FOXG1, PRKDC, ESRRA, TNFSF12, MYC, SOX2, CARD10, E2F5, OSTF1, HDAC8, ESR1, MCM8, SHANK2, BMP7, HDAC6, BMPR1A, FOXJ3, RAB11FIP2, VEGFA, LDHA, TP53BP2, FBXW7, THRB, STIM1, SPIN1, CLU, ATG4D, MECP2, HNF4A, CXCR4, BTG2, IL25, ING5, HIF1A, POLD1, CD40, RXRA, ZEB2, PIK3C2B, MACC1, FGFR2, DMD, SLC35F2, STAT1, ARHGAP12, FGFRL1, ANXA1, CLDN1, BACH1, CHUK, SNX6, FURIN, TP73, IGF2BP1, KDM3A, PLK1, PRKCE, ILF3, HDAC1, HIVEP2, STK4, RPS6KA4, S100A8, BASP1, XIAP, BDNF, CTNND1, TICAM2, JUN, MYADM, BRPF3, AURKB, NTRK3, NPNT, RHOA, EZH2, ALOX5, PDLIM7, GPNMB, LOXL2, CRIP2, PLAG1, MT-CO2, FMR1, TNFRSF11A, TFEB, BMI1, PRKCB, MAP3K7, PBX2, NR1I2, FAS, KLK6, IRF9, CHD4, BAP1, MAP2K3, CREB5, HOXA10, ZFP42, PRKCZ, SIRT7, RNF183, TCEAL1, NOD2, BNIP3L, TOPORS, HERC4, RAB1B, SOX7, DAB2, AMOT, ARNT, TERT, CCL20, RPL11, WWC1, AGO1, ABCA1, IL10, SATB2, PRKCD, HSPA1B, YOD1, BRCA1, NEDD9, DNMT1, PTEN, MALT1, FZD3, BMPR1B, HSPA8, PDGFA, IGF1, MAP3K14, FASLG, ZFP36, SATB1, CAPRIN1, ZNF83, XRCC5, RBL1, PRPS1

Column: mmc5.xlsx-TotalGO-Unnamed_436
Caption: Multimedia component 5
Genes (154): TGFBR1, HDAC8, CLU, ADCY6, ETV1, CDK3, ILF2, BMPR2, FGF11, JAZF1, MAGEA3, PA2G4, CEMIP2, DLL1, MGMT, ADAM9, NFATC2IP, CDK1, CREB1, STMN1, FZD6, RET, CREG1, SLC11A2, HOXB3, NSD3, ID1, KDM5B, PIM3, IRAK1, SMAD1, FOS, ILK, VSNL1, ALPK2, UBE2N, CARD11, SKI, RPS7, MAFB, TET1, DVL1, NFAT5, KLF6, NR1H3, BDNF, CARM1, MAP3K5, SMARCA4, RORC, TGM2, DAXX, S1PR1, ABL1, RASGRP1, NR4A3, BCAR1, S100A9, RUNX2, ANK2, CD24, TREM2, TCEAL1, DYRK2, GREM1, TCF7L1, SH3PXD2A, TNFSF11, YAP1, FASLG, BTG2, WEE1, HMGA1, ZNF513, VIM, MITF, NCOA1, ATG4A, IDH1, LPL, PBX1, TCF7, AMOT, ZNF493, BASP1, HRAS, SMC1A, MDM4, FOXO1, SLC2A1, ARID1A, SPHK1, PTHLH, IFNGR1, CREBZF, CCND3, DNMT3B, DKK1, TFEB, DNAJB11, HDAC6, RAX, CXCR2, NCOR2, HMGA2, SOX5, ANXA1, UBR5, LRRFIP1, SET, YBX1, CCL7, ERN1, MYADM, NEDD4L, LDOC1, UBE2I, STAT1, ZEB1, GLI3, FOXE1, HMGB1, HIPK1, SHANK2, TBK1, SATB2, LIMK1, IL10, PRKDC, COPS5, HK2, STAT6, SYK, ROCK1, RXRA, MACC1, JUN, JAK3, VLDLR, SETD2, SPRY2, VGLL4, NFATC3, TLR7, ING4, MMP9, HIF1A, NCOA3, G3BP2, PMEPA1, ZNF83, CCL5, NFKBIB, MEF2C

Column: mmc5.xlsx-TotalGO-Unnamed_437
Caption: Multimedia component 5
Genes (151): SHC1, MEF2C, PPARA, BECN1, NCOA3, CYBB, PAX6, SRCIN1, JAK3, RAD23B, ANAPC1, HRAS, TMEM64, IGF2BP2, IRF4, BCL10, DDAH1, CASP8AP2, NTF3, ESRRA, CYLD, KLF4, IGF2, TRIM8, TRIM32, PDIA3, TFEB, ZEB1, TRAF6, SOCS4, NCOR2, SRGAP2, ERBB4, KLK10, AURKB, LEFTY2, PKN2, MTOR, STK4, IRS2, KLF6, SOCS3, RAC1, CCNE2, GPS1, CREB1, VAV3, ZFPM2, CEMIP2, MYC, PBX3, CPEB3, MAF, BAMBI, ANG, XPA, RUNX3, MET, TRAK1, CASP8, AMFR, SGPL1, SLC2A4, TRIM68, NABP1, ARID2, SFRP4, TLR4, CEBPB, EIF4A1, DDR1, SATB1, CYP7B1, GPD1L, PTPN11, SOX2, LRRFIP1, POU2F1, HSPA4, EIF4G1, SFPQ, FOXP3, CD151, HIF1A, SNAI2, HOXD8, SATB2, MMP9, FSTL1, PCK1, FOXJ3, SMAD5, NR1H4, KDM5B, SPHK1, EGLN1, TGFBR2, ADAM9, RBL1, ETV1, FAS, DYRK1A, E2F1, KDM2B, BMPR1A, CCL5, ANXA2, ESR1, NR0B1, SET, STK40, MRE11, DNMT1, GPC5, CDC40, TFAM, SYNCRIP, GSK3B, FLOT2, TFRC, QKI, TFAP2A, ITPR1, CDKN1C, KDM4A, RPL11, ING4, HK2, PRKCZ, ZNF217, RAB23, TAB2, FOSL1, DAB2, RAX, XRCC5, YWHAZ, NR1H3, NTRK3, TCF12, VEGFA, ACVR1B, PIK3CD, CACNB2, PAK2, RUNX2, GCSAM, BACE1, SRC, IL10, ABL1

Column: mmc5.xlsx-TotalGO-Unnamed_438
Caption: Multimedia component 5
Genes (154): SPRY3, KSR1, CTBP1, KDM2B, RBBP4, FZD3, CD44, ABL2, PAX6, HDAC9, PPM1A, LRIF1, SPRY2, AR, RUNX1, ITCH, FKBP1B, ZFPM2, NR2E1, SLITRK1, XRCC5, ATF4, MATR3, ARNT, PMEPA1, TAB2, TRAPPC2, RAB1B, DLL1, FGFR1, MPL, NTN4, AGO1, TGFBR2, NR1I2, PER1, BID, MUC1, UBE2N, FZD5, PTK2B, PDGFB, G3BP2, YBX1, BCL10, SMAD1, RNASEL, DAPK3, BMPR2, ESR1, LATS2, CASR, NSD3, ACTR2, LGALS9, REST, YWHAG, HDAC2, ABL1, YAP1, DNM1L, KLF13, ATF6, CCND3, PRKAA1, MAPK7, PTEN, ZBTB11, ATG4B, MTOR, GREM1, ETV1, TNIP2, RAB14, PBX1, ACTB, PCNA, SREBF1, UBE2I, PRKCH, SNX6, WASF3, SYK, FEN1, CD276, POMC, ARID2, CD40, PRKDC, CAMK2D, PSAP, FOXM1, TSPYL2, SNAI2, GPS1, ITGB1, TNFSF13B, HNRNPK, TRIM32, HNRNPA3, CASP8AP2, PRKACB, NFATC2IP, TCF12, BTRC, EZH2, MYD88, HLA-G, ZNF217, STK11, TGFB2, KLF6, TGM2, MAP3K5, OTUD7B, TCF21, IL10, IL6, RAD50, SERPINI1, MSI2, HMGA1, IRF9, HOXB3, CDC42, GJA1, GCFC2, PIEZO1, SEMA4D, BMPR1B, AURKB, JAK3, NR1H3, TCEAL1, PRKG1, SMAD5, AMFR, ERN1, ENG, UPF2, CYLD, BRCA2, PTPN11, NF1, SGPL1, ACVR1B, ANP32A, PDE7A, ADCY9, TET1, SPRED2, ETS2, BMPR1A, RXRA

Column: mmc5.xlsx-TotalGO-Unnamed_439
Caption: Multimedia component 5
Genes (150): FZD5, NABP1, CXCL10, AGO1, HSPB2, TFF1, SREBF1, TRAPPC2, ETS1, RASGRP1, HDAC1, WASF3, NCOA3, ETS2, HMGA2, HOMEZ, FGFR3, CHUK, BMP6, MMP9, GATA3, BRPF3, GDNF, SPRY2, SERPINB5, RBAK, NEDD4L, RELA, SH2B1, SATB2, ADAMTS9, MRPS27, PAX6, PTGS2, E2F2, RASAL2, PPIC, SET, MYO10, BNIP3L, GPS1, MAP3K5, SDC4, GADD45A, PPP2R2A, WNT3A, ARPC5, POR, ARIH2, MCL1, YAP1, BMP2, ILF3, BIRC5, RAB27A, MAGEA2, FOXJ3, PAK2, MYC, CLU, SMURF1, IRS2, SOCS2, ATF6, ESR1, ANP32A, SLC26A3, MAGI2, ERN1, CAMK2G, ARID1A, RAB5B, ZFPM2, SLITRK1, CDKN2A, TLR4, HLA-G, PTK2, POLD1, STK40, FBN2, MAFB, SPHK1, AGO4, GREM1, MECP2, VEGFA, CYLD, MAPK8, PRKACB, TLE4, SUZ12, IKBKB, CADM1, CTHRC1, SDHD, IKBKE, APOA5, CSF1, UHRF1, FYRD1, ELF5, PBX2, TOMM20, DCUN1D2, SP7, STOML2, PTPN2, CTBP1, ID1, CCNL1, OTUB1, TMEM92, PTEN, FGA, GNAI1, NAIP, LIMK1, FOXO3, GDF5, IRF7, STAT1, TPM1, PRKAR1A, CDC7, TWF1, SKI, PBX1, KLF4, CENPF, PIK3CG, EXOSC2, SUFU, TNF, GSK3B, BID, IGFBP3, FGG, EIF4A2, MAP3K1, MDM4, RAC1, FCGR2B, CCN2, TGIF2, CTNNBIP1, SPP1, MICA, NTN4, EZH2

Column: mmc5.xlsx-TotalGO-Unnamed_440
Caption: Multimedia component 5
Genes (143): TAF9B, PIK3C2B, STK11, CXCR4, EDN1, UBR5, ARFIP1, NR1I2, CYP19A1, CRIP2, ABCC2, BMPR1A, MYLK, TYMS, CASP3, CDKN2A, RNASEL, TRIM32, COPS5, FGFR1, NPAS3, SLC16A1, AKT1, YOD1, STX16, DEK, PER1, TDG, PTX3, PEA15, INTS6, AR, ITIH5, DEFB4B, PSMG1, SH2B1, MAP2K1, PRKCZ, ATF6, KDM3A, SOCS6, PTPN14, FGFR2, YAP1, ANXA2, HNF4A, ROCK1, TICAM2, ZNF652, RELA, UHRF1, DVL1, TNFAIP3, LLGL1, CDK1, EPHA2, POLD1, PGR, ZEB1, IL12A, FKBP5, HNRNPU, NCOA3, IARS1, SPDEF, TCEAL1, ILF3, NOD2, ILK, P4HB, FOXP3, CRKL, ZNF28, AGO1, MEN1, PBX3, TRAF6, ALCAM, SGPL1, CYP7A1, ECM1, BMI1, PIK3CD, JAK1, ERN1, PTPRD, RXRA, SCAI, MET, TBCA, NCSTN, PTK2, TNFSF13B, DEDD, SPRED2, DAXX, CISH, EGLN1, KDM4A, PLAU, TOPORS, VAMP2, IRAK1, VEGFC, CCN1, AGO4, MYC, TRIM11, PRKAR1A, DNMT1, AURKB, CCR6, ARID1A, CCL20, MXI1, MALT1, SMURF1, FRAT1, RBFOX2, VGLL4, NEO1, PAX6, VEGFA, PBX1, SPRY2, FOXE1, TRIM71, PRKG1, BRPF3, SIAH1, TNFRSF11A, BRCA1, PIM1, PKNOX1, VIM, CASR, WWC1, TRAF7, ANG, BMPR1B, ABL1, SERPINB9, BCL6

Column: mmc5.xlsx-TotalGO-Unnamed_441
Caption: Multimedia component 5
Genes (143): SETD2, ITGB1, RORC, KDM2B, PIAS3, FLOT1, KDM2A, BRCA1, PIK3R1, BCL2, MASTL, CALCR, RAC1, PRPS1, NCOR2, TFEB, NFATC3, TNFSF13, THSD7A, ISCU, APAF1, NTRK3, CDK8, FMR1, TOB2, MYB, CXCL5, ING4, PDCD10, BCL6, AGTR1, NABP1, MPL, CBR4, ABCA1, YAP1, CCL7, HMGA1, BUB1, COPS5, ETV1, CTNNBIP1, SOCS2, NSD3, RBFOX2, PKIA, TOPORS, JUN, DAPK3, ARF4, ILF3, PER1, ARHGEF2, FADD, HDAC9, MYC, UBE2C, AGO1, SCAI, SATB1, MTOR, ELF4, SOCS3, CRIP2, STAT5A, TNIP2, DUSP10, SOD2, HOXD8, EIF4G1, GRM4, AGO4, STK4, RAD23B, HSPA1B, HDAC8, KDM5B, POLE3, CASP8, SMN1, LHCGR, RPIA, ALDH5A1, ALK, FGFR2, NR4A3, HIF3A, SET, IRF7, IL10, CAMK2G, CCN2, NFKBIB, ASZ1, MYLIP, PPP2R2A, NRAS, HDGF, PCDH9, BMPR1A, SIRT6, RUNX3, LIMK1, CASR, SFPQ, TGIF1, CUL2, RPL11, MAFB, IMPDH2, FOXJ3, S100B, MSC, NEO1, CD40, TAB3, RASAL2, SMAD1, CXCR2, PAX6, ATF4, CDKN1C, BID, NPNT, COPS8, BTRC, BAG1, DLL1, FBN1, PRKAA1, ITGB3, BMAL1, ITCH, HDAC1, TBXA2R, XPA, MECP2, ONECUT2, UQCRFS1, PAK4, RASSF2, PROX1, XIAP

Column: mmc5.xlsx-TotalGO-Unnamed_442
Caption: Multimedia component 5
Genes (145): BAX, G3BP2, RAD23B, UBE2N, PCK1, ILF3, POR, FOXO1, CYBB, FOXO4, BCAR1, DR1, PIM3, PTBP3, MYCBP, NR5A2, CYP7B1, FGFRL1, MAP3K14, LDHA, POMC, RAD52, MEF2A, NLK, DEFB4A, MT-CO2, WDR37, PICALM, ACTR2, MDM4, ILK, SRC, MYADM, TGFBR2, PBX2, SPIN1, HDAC8, TRIM68, LEFTY2, TTK, TSPYL2, FGG, MAGEA3, BMAL1, VGLL4, SOCS6, ARIH2, TRAF7, TGFB2, NR4A3, BGLAP, PEA15, MAP4K4, ABL1, RHOA, HNRNPD, S100PBP, ALDH5A1, PCGF2, CD40, LLGL1, HMGA1, SMARCA4, PCDH9, PRKACB, MYBL1, ANK2, FAF1, PRMT5, BCL2L1, MAF, NRF1, ZNF652, FASLG, TRAF6, PAX6, MYO10, ACTB, JUN, PLAG1, SDC4, ESR1, RUNX2, MECP2, SNAI3, SLC2A1, PSIP1, BACH1, TSPAN14, CXCL2, ADAM9, PPM1D, CREB1, KLF4, PBX3, NR0B1, PLAU, DNM1L, KLF12, TREM2, FGB, STAT5A, SSX2IP, GATA3, LDLR, CDKN1C, FLOT1, EIF4E, JAK2, CCND3, TRADD, HOXB3, TDG, HOXA10, SOCS2, RXRA, SOX7, FKBP5, ACVR1B, TP73, PGR, APP, STOML2, AGO4, PROP1, SH2B1, MYC, HSF2, PER1, MAGI2, CCR1, WT1, TET1, STAT1, EIF4G1, DDR1, TFRC, TACC1, PDGFB, RTN4, HRAS, CCNF, PPP1R10, REL, CLU

Column: mmc5.xlsx-TotalGO-Unnamed_443
Caption: Multimedia component 5
Genes (140): TP73, KLF6, TCF12, SRC, BTK, ESR2, OTUB1, ID1, ALOX5, WNK1, MALT1, NTF3, CTHRC1, ING5, DAXX, RAB11FIP1, PIEZO1, SATB2, NF1, PIAS3, LGR4, CARM1, ALDH5A1, ILF3, PPM1A, CD44, NUMB, PAM, COPS5, EDN1, RAD23B, ZEB1, CSNK1A1, TAB2, HOXB3, STK4, TNFSF11, WNT7A, KLF11, RBL1, JAZF1, MSC, BAP1, PDGFA, PTPN14, TAGLN2, MGMT, SUZ12, MAP3K5, RBBP4, SKI, KMT5A, BMP2, MEN1, RUNX2, SNAI2, CHUK, POR, HDAC2, FOXE1, GNA13, ZEB2, CD24, FHIT, ETS2, S100A8, STAT5B, FOXC1, PLXNB1, PBX1, UBE2C, MED13, FRZB, BRMS1, TGFB2, CDC42, NEFL, KDM4A, TNK2, PRKDC, AKT2, AR, AXIN2, PTK2B, MAP3K14, PPP2R1B, ILF2, EZH2, SGPP2, CYP2J2, FBN1, ADAMTS9, GSTP1, NR3C2, ROBO1, RECK, IMPDH2, SDHD, IFNGR1, FBXO31, ABL1, RNF123, TFAP2A, SMAD1, CCL5, RELA, ABL2, CRKL, IGF2, ADAR, TET1, JARID2, KDM5B, LDHA, MAFB, PRMT5, ETV1, CLU, IRF2, RABEP1, MTDH, NTRK3, RAB27A, DICER1, HIF3A, SEL1L, GDNF, TNFAIP3, ZNF217, ITCH, TCF7, NKIRAS2, ENG, ALPK2, UBQLN1, KLF15, SIAH1, GNAI3, KLK6, PCGF2

Column: mmc5.xlsx-TotalGO-Unnamed_444
Caption: Multimedia component 5
Genes (143): DHFR, TRAPPC2, VGLL4, XRCC5, CCR6, WT1, ILF2, NR5A2, JPH2, MATR3, MEN1, IGF1, CDKN1A, REPIN1, TRAF3, MAP3K14, MRE11, CCND3, GATA3, ACSL1, TRIM8, VIM, HRAS, SPHK1, PIM1, TCF21, SNCA, REST, FOXP1, AKT1, PDE4B, PLAG1, NAIP, TOPORS, DDAH1, FGF8, CD151, BTK, TGIF2, CYLD, CDKN2A, JUN, MALT1, IRF4, DAXX, TSPYL2, SPRY1, SIRT6, ATG4C, ESR1, BBC3, MPPED2, QKI, PTGS2, BMF, POLD1, SLC34A2, MYLIP, RPL11, ADAM9, TGFBR1, ANXA1, MAPK7, MEF2A, PTPN1, FGFR2, GRB10, RHO, WDR37, WWC1, TREM2, PIK3R1, MTOR, S100A9, PRKCE, SMAD4, TFAM, BIRC5, GREM1, FOXP3, IARS1, TAB3, YBX1, TRIM24, RAB13, PTTG1, MET, NF1, IKBKB, PODXL, NEDD4L, SOCS6, PDHA1, PSME3, UBE2A, MAP3K12, DKK2, PCK1, PICALM, PBX3, SUFU, RPTOR, TPM1, CD24, CDC40, FMR1, IL6R, ARID1A, INHBB, PRKG1, E2F5, CSF1, RASSF2, IL34, WNK1, AGO1, FCGR2B, SKI, TP73, STOML2, CASR, KDM4A, CDC25A, BRCA1, ZNF611, CLU, PIK3CG, TCF4, NLK, TYMS, RAB14, CENPF, ANP32A, TNF, DNMT3B, HDAC1, DTL, SOCS2, DYRK1A, BAG1, TIA1, MARF1, TACC1

Column: mmc5.xlsx-TotalGO-Unnamed_445
Caption: Multimedia component 5
Genes (140): PA2G4, CARM1, CEMIP2, TNFAIP3, IFI27, TRIM32, NFYC, TGIF2, DNMT1, ETV1, MYLIP, CYP19A1, HNRNPA1, CYP2C8, ITGB3, FGF8, IARS1, RXRA, FOXO1, PIK3R1, ESRRA, CTNND1, QKI, HUWE1, LIN28A, SLC2A4, PRKCZ, IL13RA1, VEGFA, CDH5, NR4A3, FGFR1, ATG7, ITGA5, ING5, SNX6, PBX1, MMP1, TWF1, MAFB, PTPN2, TNKS2, HELLS, NR1H4, SOX5, ZFP42, SATB1, HDAC9, UBE2N, BRCA2, SMAD4, PTK2B, CXCR2, RTN4, FOXJ3, PTPN14, FOXP1, STMN1, RBBP8, RAB13, RNF2, CA2, ACTG1, TGIF1, HMGB2, CCNG2, VLDLR, SLIT3, TAB2, HDAC1, HSPA1B, ESR1, SKI, YBX1, S100A8, UBR5, BRCA1, CDX2, SGPL1, BMPR2, COX18, TGFA, GPS1, SCAI, ILF3, SMAD1, BMP2, RAN, HOXD8, NR0B1, FLI1, HNRNPK, MORC3, SMAD5, RPL11, TSPYL2, TRAK1, SLITRK1, LDLR, CDKN1A, PRP4K, STK40, HTR1B, CDKN2A, NTRK3, CYP7A1, IRF2, RBBP4, NR2E1, E2F2, FZD5, CREG1, MRPL18, DKK1, ROBO1, FMOD, TFEB, MAP2K7, ZBTB11, STAT1, ELF5, FOS, HMGA1, AURKB, MSI2, RERE, SRC, RNF183, SIRT6, ATF6, DDIT4, NF1, NAIP, EPHA2, EZH2, KLF13, FUT8, EDN1, MAGEA2, COPS6

Column: mmc5.xlsx-TotalGO-Unnamed_446
Caption: Multimedia component 5
Genes (144): ZEB2, HOXB3, NKX3-1, NET1, MCL1, POLD1, SCAI, MEF2C, SMC1A, WNT1, TP53BP2, PBX3, FOXO4, GDNF, ZBTB4, ACVR1B, HRAS, MECP2, ECM1, RAB14, CCNE2, S100A9, COL5A1, PPP2R5E, CLDN1, UCP2, BMPR2, PPP1CC, TPM1, SFRP4, E2F6, ANK2, CPEB3, NAV3, TNIP2, MRE11, RASSF1, CYBB, RXRA, TCEAL1, HSPB2, SPIN1, LATS2, ELN, SGPL1, NTRK3, AGPAT2, RNASEL, ESR1, AGTR1, FADD, RHOA, MAP3K1, KDM2A, ONECUT2, ITPR1, RNF2, TLE4, PROX1, RHOC, NSD3, ROCK1, IL17A, FOXJ3, BAG1, BCL11A, CTNNBIP1, TBXA2R, PDGFA, STAT1, UBE2N, SYK, RERE, SIRT6, RARB, BAMBI, MAD2L1, CASP8, TRAF6, PRKG1, IRF7, HDAC8, MYC, CYP2C19, WWC1, LDLR, CCL7, BTK, PRKCH, DVL1, BRD7, VAV3, HDAC1, IFNB1, CCN2, RBBP8, EIF4E, BCL2, DEFB4B, PTTG1, INPP5D, HSPA4, RASSF2, MTSS1, ZNF513, CALCR, SMURF1, EGLN1, TNFRSF11A, EIF4A2, AR, HIPK3, RAD50, BRCA1, SUZ12, PKN2, ZNF28, ZEB1, MAP3K9, NCOA1, ANKH, E2F2, CASP3, NR4A3, GATA3, TNF, PROS1, SNAI3, SOD2, ATG4B, IKBKB, PCK1, SPDEF, APAF1, MDM4, S100A8, HMGA1, GRB2, ARID1A, MAGEA2, ENG, NAIP, GPC5, RFX6

Column: mmc5.xlsx-TotalGO-Unnamed_447
Caption: Multimedia component 5
Genes (146): EIF4E, TRAF6, TLR4, GLUL, STIM1, CCN1, ROCK1, BCL2, SPDEF, FZD7, RXRA, FOXO1, AMD1, EDN1, TNIP2, MTOR, PAK2, GPC3, MAP2K1, CYBB, RTN4, ERBB4, GCFC2, PDGFC, CD276, SET, PAX6, CEP83, PRDM1, BMP2, RARB, PEA15, SECISBP2, FGFRL1, POR, DNM1L, CDK19, HELLS, KLF4, TFRC, TLR7, MCM8, YOD1, GDNF, SP1, HDAC2, SCAI, TCEAL1, RUNX2, FHIT, MATR3, NEFL, PDE7A, HIVEP2, RUNX3, ANK2, ELAVL1, NLK, HDAC8, PIK3R1, TSEN15, WNT3A, MAFB, PCGF2, SNCA, CAPN6, DYRK2, ZEB2, TET1, HSPG2, IL25, MITF, IL12A, MDM4, SMC1A, HDAC9, SMARCA4, ATF3, PTCH1, RNASEL, FOXC1, MAPK9, FOXG1, KDM5B, NDRG2, TNFSF12, ZBTB11, HNF4A, POLE3, MSLN, ZNF652, ERBIN, SH2B1, PHLPP2, NCOA3, AGO1, FOXP1, DLL1, PPARA, PTEN, SUZ12, YWHAG, IFT88, SLITRK1, L1CAM, PBX1, PTPN11, NR0B1, XRCC2, TM6SF1, FMOD, ALOX5, TRIM32, CCDC88A, BCL10, NR1H4, IL10, CDK8, FXN, PRKAR1A, THSD7A, TET2, HMGA2, CASR, RBBP4, FGFR2, DMTF1, ELF4, RHOA, HPGD, ITCH, RAD52, SOX7, ZEB1, HSPA8, ENG, EPHA2, ONECUT2, SRGAP1, E2F5, RAB24, ID1, HSPA1B, C3orf18, EGLN1, MTHFR

Column: mmc5.xlsx-TotalGO-Unnamed_448
Caption: Multimedia component 5
Genes (142): SYCP1, FSTL1, PBX3, DICER1, ACTB, CYC1, SERPINB9, IL32, MAP3K7, SRGAP2, IL10, TRIM32, PER1, PLXNB1, BTK, SET, EYA1, SFPQ, HIF1A, AR, JUNB, DNMT3B, CCND3, ROBO1, SPRY2, FOXO1, IRS2, GRIA2, RPS7, CASP8, ANO1, CDK19, MGMT, BID, AGO4, KLF6, EIF4A2, TAB2, PCNA, BUB1, BBC3, COL3A1, CLTC, TRIM11, TGM2, PDCD10, PROP1, RHOA, PBRM1, ZNF652, ABCA1, ACSL1, RBFOX2, CSF1R, DDR1, PTK2, SOX2, GSTP1, KDM5B, MUC1, NAV3, SYK, MYBL1, RERE, CISH, DNMT1, RXRA, AMOT, RORC, FGA, LIN28A, DLL1, ERBB4, IL6, SOX5, FOXO4, ARHGAP19, SMARCA4, PROS1, BMP2, HDAC8, NET1, BMPR1A, TIA1, PTCH1, SMAD1, FOXP3, MET, CTNNB1, ARNT, NEFL, MBNL3, RBL1, STAT1, KMT5A, LEFTY2, RBBP4, INPP5F, ANP32A, HIVEP2, TNFSF11, SNCA, CASR, JAK2, EZH2, SOCS2, FGF11, LZTS1, PTPN1, BRD7, HOXB3, MSC, PPARA, DAXX, FOXO3, HDGF, PIM1, BRMS1, NR2E1, CDC42, TRIM71, MMP14, PURA, IKBKB, SOCS1, ETS2, ARHGEF2, PIK3CD, EIF4A1, FGFR2, DNM1L, TFAP2A, NFKBIB, ZNRF3, CCN2, HDAC9, BMI1, DVL1, BCL11A, BACH1, AKT1, ABCC2
